Paper: PMC12341816
Gene lists read by software from the paper's tables and supplementary files (Rummagene). Names were converted to human gene symbols, whatever the organism studied; row order is not kept.

Column: ACEL-24-e70103-s004.xlsx-lyf_all_avg_baseline-Unnamed_0
Genes (421): A1BG, A2ML1, ABI3BP, ACTB, ACTN2, ACTN4, ADAMDEC1, ADGRF5, ADGRG6, ADGRL4, AFM, AGT, AHSG, AKAP13, ALB, ALCAM, ALDOA, ALDOB, AMBP, AMY1B, ANG, ANK2, ANXA1, ANXA2, APCS, APOA1, APOA2, APOA4, APOB, APOC1, APOC2, APOC3, APOC4, APOD, APOE, APOH, APOL1, APOM, ARG1, ART4, ASAH1, ATF6, ATF6B, ATP5F1A, ATRN, AXL, AZGP1, BASP1, BCHE, BLMH, BOC, BPIFB1, BST1, C1QB, C1QC, C1R, C1RL, C1S, C2, C3, C4A, C4B, C4BPA, C4BPB, C5, C6, C7, C8A, C8B, C8G, C9, CA1, CALM1, CAMP, CAPN1, CARD9, CAT, CBLN4, CCL14, CCL15, CCL16, CCL18, CCL24, CCT3, CCT7, CD109, CD200R1, CD34, CD44, CD46, CD55, CD58, CD59, CD5L, CDH13, CDH5, CDHR2, CDSN, CEACAM1, CEACAM6, CFB, CFD, CFH, CFHR1, CFHR2, CFHR3, CFI, CFP, CHD8, CHGA, CHL1, CLEC3B, CLPS, CLU, COL14A1, COL1A1, COL3A1, COL6A3, COLEC10, CP, CPA4, CPN2, CSF1R, CST4, CST6, CSTA, CTSD, CTSH, CXCL3, DCD, DEFA1, DEFB1, DLK1, DMBT1, DMKN, DNER, DPEP2, DSC1, DSC3, DSG1, DSP, ECM1, EEF1A1, EEF1D, EEF2, EFEMP1, EGFR, EIF4A1, ENG, ENO1, ENSA, EPPK1, ESAM, F12, F13B, F2, F5, FABP1, FABP5, FANCB, FAS, FAT2, FCGR3B, FETUB, FGA, FGB, FGFR1, FGG, FLG, FLG2, FLNC, FLT4, FN1, FOLR3, FSHB, FSTL1, GAPDH, GC, GGCT, GGH, GM2A, GOLM1, GOLM2, GP1BA, GPNMB, GPT, GRN, GSDMA, GSTP1, H1-4, H2AC4, H2BC12, H3C1, H4C1, HAL, HEPACAM2, HNRNPK, HP, HPR, HPX, HRG, HRNR, HSP90AA1, HSPA1A, HSPA5, HSPA8, HSPB1, HSPD1, ICAM2, ICAM3, ICOSLG, IDE, IGF1, IGFBP3, IGFBP4, IGFBP5, IGFBP6, IGFBP7, IGLL5, IL13RA1, IL17F, IL18BP, IL1R1, IL1RAP, IL6ST, INHBC, ITGB1, ITIH1, ITIH2, ITIH3, ITIH4, JCHAIN, JUP, KDR, KIT, KLKB1, KNG1, KPRP, L1CAM, LAMP1, LAMP2, LCN1, LCN2, LDHA, LEAP2, LILRA3, LMNA, LRG1, LTBP1, LTBP2, LTF, LY6D, LY6G6C, LYNX1, LYVE1, LYZ, MANF, MARCKS, MBL2, MDK, MEGF9, MMRN1, MMRN2, MUC5B, MYL11, NCAM1, NECTIN1, NECTIN3, NEGR1, NME1, NOTCH1, NPC2, NTM, NTRK2, NTRK3, OLFM1, ORM1, ORM2, OSCAR, OSMR, PCOLCE, PDAP1, PDCD1LG2, PDGFRB, PECAM1, PF4, PF4V1, PFN1, PGK1, PGLYRP2, PI16, PI3, PIAS4, PIGR, PIP, PKM, PKP1, PLA2G1B, PLA2G2A, PLEC, PLG, PLTP, PLXDC2, POF1B, PON1, PRAP1, PRB4, PRDX1, PRDX2, PREX1, PRG4, PRH1, PRNP, PROCR, PROS1, PRSS1, PSMA3, PSMA6, PTGDS, PTPRB, PTPRC, PTPRG, PTPRJ, PTPRM, PTPRZ1, PVR, PZP, RACK1, RBP4, REG1A, REG1B, RNASE1, RNASE2, RNASE6, RNASE7, RPS3A, S100A7, S100A8, S100A9, SAA1, SAA4, SBSN, SELENOP, SELL, SELP, SEMG1, SEMG2, SERPINA1, SERPINA10, SERPINA3, SERPINA4, SERPINA5, SERPINA6, SERPINA7, SERPINB12, SERPINB3, SERPINB4, SERPINB5, SERPINC1, SERPIND1, SERPINF1, SERPINF2, SERPING1, SFN, SH3BGRL, SH3BGRL2, SH3BGRL3, SIPA1L1, SIRPA, SLC25A6, SLC38A10, SLPI, SLURP1, SNCA, SOD3, SPARCL1, SPINK5, SPON1, SPP1, SPRR2E, SPRR3, SRGN, TCN1, TF, TGM1, TGM3, TGM5, TGOLN2, THBS1, THY1, TKT, TMEM25, TMSB4X, TNFRSF1A, TNFRSF1B, TNFRSF21, TNNT3, TPM2, TTN, TTR, TUBA1B, TUBA1C, TUBA4A, TUBB, TWSG1, TXN, TYRO3, UBB, UMOD, VASN, VCAM1, VDAC1, VDAC2, VEGFD, VIT, VNN1, VTN, WFDC2, YWHAQ, ZG16B, ZNF451

Column: ACEL-24-e70103-s003.xlsx-Sheet1-feature
Genes (451): A1BG, A2M, A2ML1, ABI3BP, ACAA2, ACTA1, ACTN2, ACTN4, ADAMDEC1, ADGRF5, ADGRG6, ADGRL4, AFM, AGT, AHSG, AK1, AKAP13, ALB, ALCAM, ALDOA, AMBP, AMY1B, ANG, ANK2, ANXA1, ANXA2, APCS, APOA1, APOA2, APOA4, APOB, APOC1, APOC2, APOC3, APOC4, APOD, APOE, APOH, APOL1, APOM, ARG1, ART4, ATF6, ATF6B, ATP2A1, ATP5F1B, ATRN, AXL, AZGP1, BASP1, BCHE, BLMH, BOC, BPIFA1, BPIFB1, BPIFB4, BST1, C1QB, C1QC, C1R, C1RL, C1S, C1orf56, C2, C3, C4A, C4B, C4BPA, C4BPB, C5, C6, C7, C8A, C8B, C9, CA1, CACNA2D1, CADM1, CALM1, CALML5, CAMP, CAPN1, CASP14, CAST, CAT, CBLN1, CBLN4, CCL14, CCL15, CCL16, CCL18, CCL24, CCT2, CD300A, CD34, CD44, CD46, CD55, CD58, CD59, CD5L, CDH13, CDH5, CDHR2, CDKN2A, CDSN, CEACAM1, CEACAM6, CFB, CFD, CFH, CFHR1, CFHR2, CFHR3, CFI, CFL1, CFP, CHD8, CHGB, CHL1, CLEC3B, CLPS, CLU, COL14A1, COL1A1, COL6A3, COLEC10, CP, CPA4, CPN2, CRNN, CSF1R, CST4, CST6, CSTA, CSTB, CTRB2, CTSD, CTSH, CXCL3, DCD, DEFA1, DEFB1, DMBT1, DMKN, DNER, DPEP2, DSC1, DSC3, DSG1, DSP, ECM1, EEF1D, EFEMP1, EGFR, EIF4A1, ENG, ENO1, ENSA, EPPK1, ESAM, F12, F13B, F2, F5, FABP1, FABP5, FAS, FAT2, FCGR2A, FCGR3A, FCGR3B, FETUB, FGA, FGB, FGFR1, FGG, FLG, FLG2, FLNC, FLT4, FN1, FSHB, FSTL1, GAPDH, GC, GGCT, GGH, GOLM1, GOLM2, GP1BA, GPNMB, GPT, GRN, GSDMA, GSN, GSTP1, H1-4, H2AC4, H2BC12, H3C1, H4C1, HABP2, HAL, HBA1, HBB, HBD, HBG1, HEG1, HEPACAM2, HNRNPK, HP, HPR, HPX, HRG, HRNR, HSD11B1, HSP90AA1, HSPA5, HSPA8, HSPB1, HSPD1, ICAM1, ICAM2, ICAM3, ICOSLG, IDE, IFI27, IGF1, IGF2, IGFBP3, IGFBP4, IGFBP5, IGFBP7, IGLL5, IL13RA1, IL17F, IL18BP, IL1R1, IL1RAP, IL6ST, ITIH1, ITIH2, ITIH3, ITIH4, JCHAIN, JUP, KDR, KIT, KLKB1, KNG1, KPRP, L1CAM, LAMP1, LAMP2, LCN1, LCN2, LDHA, LDHB, LEAP2, LEPR, LGALS3BP, LGALS7, LILRA3, LMNA, LOX, LPA, LRG1, LTBP1, LTF, LUM, LY6D, LY6G6C, LYNX1, LYPD3, LYVE1, MANF, MARCKS, MBL2, MCAM, MDK, MEGF9, MEPE, MERTK, MMRN1, MMRN2, MSMB, MT2A, MUC5AC, MUC5B, MXRA5, MYH1, MYH3, MYH4, MYH7, MYH8, MYH9, NACA, NCAM1, NECTIN1, NECTIN3, NME1, NOTCH1, NPC2, NTM, NTRK2, NTRK3, OLFM1, ORM1, ORM2, OSMR, PCOLCE, PDAP1, PDCD1LG2, PDGFRB, PECAM1, PF4, PF4V1, PFN1, PGAM1, PGK1, PGLYRP2, PI16, PIAS4, PIGR, PKM, PKP1, PLA2G1B, PLEC, PLG, PLTP, PLXDC2, PMCH, POF1B, PON1, PPBP, PPIA, PRAP1, PRB4, PRDX1, PRDX2, PREX1, PRG4, PRH1, PRNP, PROCR, PROS1, PRSS1, PSMA3, PSMA6, PSMB6, PTGDS, PTGES3, PTMA, PTPRB, PTPRC, PTPRG, PTPRJ, PTPRM, PTPRZ1, RACK1, REG1B, RNASE1, RNASE2, RNASE6, RNASE7, RPS3A, S100A11, S100A8, S100A9, SAA1, SAA4, SBSN, SELENOP, SELL, SEMG1, SEMG2, SERPINA1, SERPINA10, SERPINA3, SERPINA4, SERPINA5, SERPINA6, SERPINA7, SERPINB12, SERPINB3, SERPINB4, SERPINB5, SERPINC1, SERPIND1, SERPINF1, SERPINF2, SERPING1, SFN, SH3BGRL, SH3BGRL2, SH3BGRL3, SIPA1L1, SIRPA, SLC10A4, SLC10A7, SLC25A6, SLC38A10, SLPI, SLURP1, SNCA, SOD3, SPARCL1, SPON1, SPP1, SPRR2E, SPRR3, SRGN, TCN1, TF, TGM1, TGM3, TGM5, TGOLN2, THY1, TKT, TMEM25, TMSB4X, TNFRSF1A, TNFRSF1B, TNFRSF21, TNNT3, TPI1, TPM2, TTN, TUBA1B, TUBA1C, TUBA4A, TUBB, TWSG1, TXN, TYRO3, UBA1, UBB, UMOD, VASN, VCAM1, VDAC1, VDAC2, VEGFD, VIT, VNN1, VTN, WFDC2, ZG16B, ZNF451

Column: ACEL-24-e70103-s002.xlsx-Sheet1-feature
Genes (498): A1BG, A2M, A2ML1, ABI3BP, ACAA2, ACTA1, ACTB, ACTN2, ACTN4, ADAMDEC1, ADGRF5, ADGRG6, ADGRL4, AFM, AGT, AHSG, AK1, AKAP13, ALB, ALCAM, ALDOA, ALDOB, AMBP, AMY1B, ANG, ANK2, ANXA1, ANXA2, APCS, APOA1, APOA2, APOA4, APOB, APOC1, APOC2, APOC3, APOC4, APOD, APOE, APOH, APOL1, APOM, ARG1, ART4, ASAH1, ATF6, ATF6B, ATP2A1, ATP5F1A, ATP5F1B, ATRN, AXL, AZGP1, BASP1, BCHE, BLMH, BOC, BPIFA1, BPIFB1, BPIFB4, BST1, C1QB, C1QC, C1R, C1RL, C1S, C1orf56, C2, C3, C4A, C4B, C4BPA, C4BPB, C5, C6, C7, C8A, C8B, C8G, C9, CA1, CACNA2D1, CADM1, CALM1, CALML3, CALML5, CAMP, CAPN1, CARD9, CASP14, CAST, CAT, CBLN1, CBLN4, CCL14, CCL15, CCL16, CCL18, CCL24, CCT2, CCT3, CCT7, CD109, CD200R1, CD300A, CD34, CD44, CD46, CD55, CD58, CD59, CD5L, CDH13, CDH5, CDHR2, CDHR5, CDKN2A, CDSN, CEACAM1, CEACAM6, CFB, CFD, CFH, CFHR1, CFHR2, CFHR3, CFI, CFL1, CFP, CHD8, CHGA, CHGB, CHL1, CLEC3B, CLPS, CLU, COL14A1, COL1A1, COL3A1, COL6A3, COLEC10, CP, CPA4, CPN2, CRNN, CSF1R, CST4, CST6, CSTA, CSTB, CTRB2, CTSD, CTSH, CXCL3, DCD, DEFA1, DEFB1, DLK1, DMBT1, DMKN, DNER, DPEP2, DSC1, DSC3, DSG1, DSP, ECM1, EEF1A1, EEF1D, EEF2, EFEMP1, EGFR, EIF4A1, ENG, ENO1, ENSA, EPPK1, ESAM, F12, F13B, F2, F5, FABP1, FABP5, FAS, FAT2, FCGR2A, FCGR3A, FCGR3B, FETUB, FGA, FGB, FGFR1, FGG, FLG, FLG2, FLNC, FLT4, FN1, FOLR3, FSHB, FSTL1, GAPDH, GC, GGCT, GGH, GM2A, GOLM1, GOLM2, GP1BA, GPNMB, GPT, GRN, GSDMA, GSN, GSTP1, H1-4, H2AC4, H2BC12, H3C1, H4C1, HABP2, HAL, HBA1, HBB, HBD, HBG1, HEG1, HEPACAM2, HNRNPK, HP, HPR, HPX, HRG, HRNR, HSD11B1, HSP90AA1, HSPA1A, HSPA5, HSPA8, HSPB1, HSPD1, ICAM1, ICAM2, ICAM3, ICOSLG, IDE, IFI27, IGF1, IGF2, IGFBP3, IGFBP4, IGFBP5, IGFBP6, IGFBP7, IGLL5, IL13RA1, IL17F, IL18BP, IL1R1, IL1RAP, IL6ST, INHBC, ITGB1, ITIH1, ITIH2, ITIH3, ITIH4, JCHAIN, JUP, KDR, KIT, KLKB1, KNG1, KPRP, L1CAM, LAMP1, LAMP2, LCN1, LCN15, LCN2, LDHA, LDHB, LEAP2, LEPR, LGALS3BP, LGALS7, LILRA3, LMNA, LOX, LPA, LRG1, LSAMP, LTBP1, LTBP2, LTF, LUM, LY6D, LY6G6C, LYNX1, LYPD3, LYVE1, LYZ, MANF, MARCKS, MBL2, MCAM, MDK, MEGF9, MEPE, MERTK, MMRN1, MMRN2, MSMB, MT2A, MUC5AC, MUC5B, MXRA5, MYH1, MYH2, MYH3, MYH4, MYH7, MYH8, MYH9, MYL11, NACA, NCAM1, NECTIN1, NECTIN3, NEGR1, NME1, NOTCH1, NPC2, NPM1, NTM, NTRK2, NTRK3, OLFM1, ORM1, ORM2, OSCAR, OSMR, PCOLCE, PDAP1, PDCD1LG2, PDGFRB, PECAM1, PF4, PF4V1, PFN1, PGAM1, PGK1, PGLYRP2, PI16, PI3, PIAS4, PIGR, PIP, PKM, PKP1, PLA2G1B, PLA2G2A, PLEC, PLG, PLTP, PLXDC2, PMCH, POF1B, PON1, PPBP, PPIA, PRAP1, PRB4, PRDX1, PRDX2, PREX1, PRG4, PRH1, PRNP, PROCR, PROS1, PRSS1, PSMA3, PSMA6, PSMB6, PTGDS, PTGES3, PTMA, PTPRB, PTPRC, PTPRG, PTPRJ, PTPRM, PTPRZ1, PVR, PZP, RACK1, RBP4, REG1A, REG1B, RNASE1, RNASE2, RNASE6, RNASE7, RPS3A, S100A11, S100A7, S100A8, S100A9, SAA1, SAA4, SBSN, SELENOP, SELL, SELP, SEMG1, SEMG2, SERPINA1, SERPINA10, SERPINA3, SERPINA4, SERPINA5, SERPINA6, SERPINA7, SERPINB12, SERPINB3, SERPINB4, SERPINB5, SERPINC1, SERPIND1, SERPINF1, SERPINF2, SERPING1, SFN, SH3BGRL, SH3BGRL2, SH3BGRL3, SIPA1L1, SIRPA, SLC10A4, SLC10A7, SLC25A6, SLC38A10, SLPI, SLURP1, SNCA, SNRPD3, SOD3, SPARCL1, SPINK5, SPON1, SPP1, SPRR2E, SPRR3, SRGN, TCN1, TF, TGM1, TGM3, TGM5, TGOLN2, THBS1, THY1, TKT, TMEM25, TMSB4X, TNF, TNFRSF1A, TNFRSF1B, TNFRSF21, TNNT3, TPI1, TPM2, TTN, TTR, TUBA1B, TUBA1C, TUBA4A, TUBB, TWSG1, TXN, TYRO3, UBA1, UBB, UMOD, VASN, VCAM1, VDAC1, VDAC2, VEGFD, VIT, VNN1, VTN, WFDC2, YWHAQ, ZG16B, ZNF451
